Paper: PMC3092742
Gene lists read by software from the paper's tables and supplementary files (Rummagene). Names were converted to human gene symbols, whatever the organism studied; row order is not kept.

Column: oncotarget-02-113.nxml--Chemokine
Caption: diverge to activate both IFN- and inflammatory-responses. Accordingly, DAI relies on the IκB kinases, TBK**1**  Triggered innate inflammatory pathwaysIL-1IL-18IL-8GRO-α,γIL-6CXCL1MCP-1RANTESTNF-α
Genes (6): CCL2, CCL5, CXCL1, IL18, IL1B, IL6
